Paper: PMC12592159
Gene lists read by software from the paper's tables and supplementary files (Rummagene). Names were converted to human gene symbols, whatever the organism studied; row order is not kept.

Column: fnhum-19-1635673.nxml-Table_1-Stimulus
Genes (12): CD27, C6, C4A, C3, C2, CD6, SUPT20H, C5, ANKRD11, C12orf57, C7, C9
